Paper: PMC8957772
Source: Rummagene, which extracts columns of genes from supplementary tables. Genes are given as human symbols even where the study used another organism, and not in the table's order.

Column: ArchRheumatol-2021-36-548.nxml--Gene
Caption: Correlation between 16 DEGs and SSc in CTD DatabaseIL6CCL2ICAM1CXCL2CXCL3FOSBCCNB1ADMTNFAIP3TOP2ACEP55CXCL13COMPPTX3IGHMMT1MDEGs: Differentially expressed genes; SSc: Systemic sclerosis; CTD: Comparative Toxicogenomics Database.
Genes (15): COMP, PTX3, CXCL3, ADM, MT1M, FOSB, TOP2A, CCNB1, CXCL13, IL6, CCL2, ICAM1, CXCL2, CEP55, TNFAIP3
